Gene lists read by software from the paper's tables and supplementary files (Rummagene). Names were converted to human gene symbols, whatever the organism studied; row order is not kept.

Genes (13): GAD2 AQP4 NES GJA1 GRIK2 GFAP TH NR4A2 LMX1A EN1 STMN2 SYT1 LMX1B
Column: pnas.2410331121.sapp.pdf-2-Unnamed_10

Genes (35): GSG1L MYT1L ANK1 CDH4 CACNA1C KCNH8 CNTN5 EPHA6 TTN PTPRT SLC26A3 GABRG3 RASGEF1B EBF1 PTPRN2 LINGO1 NTM GPC6 SGCZ KAZN LMO3 DLGAP2 CELF4 CHRM2 CA10 TH PTPRS AGAP1 CNTN4 DCC CNTNAP2 NCOR2 SLC24A3 ADARB2 ISM1
Column: pnas.2410331121.sapp.pdf-5-ZFHX3

Genes (47): ECSIT LARGE1 SORBS2 UPF3B SPTBN4 LAS1L IPO5 KIFC2 STAC2 SORCS2 THOC2 TAMM41 NRBP1 CACNA2D2 GANAB SORCS1 CRK ABLIM2 SUPT5H STXBP6 NEFM TENM4 HDGFL2 SPNS2 SEC31B GRID1 GALNT16 YY1 PRPF6 TENM1 BIN3 CELF2 DIP2C CARS1 QKI CYFIP1 RRP12 BSDC1 FSTL4 BAZ2A MLLT6 GRM8 DPP10 PARVB EPHA4 CAMTA1 NPM2
Column: pnas.2410331121.sapp.pdf-6-PBX1

Genes (48): APBA2 BANP ADCYAP1R1 PILRB HSP90AA1 RNF128 ATG4B U2SURP CTNND2 ZNF155 PTOV1 BCL2L1 ACIN1 ARL10 DHX34 MZF1 CCDC136 MICAL3 ANKRD36C HAGH PKD1 USP48 SIN3B NHS MLH3 RBM23 DAB1 PMS2 MAP1A TERF2IP ZC3H12B PRPF38B KIAA0513 JADE1 KDM5C SDK2 MADD SON FUBP1 RIPOR1 VGF TRAP1 EPM2A EML2 ERCC1 NEK6 SPEN N4BP2L1
Column: pnas.2410331121.sapp.pdf-7-SEC16A

Genes (45): SLC35H1 SIRT2 MGRN1 SARM1 ANKRD13D AMPD3 ANKRD36 UBAP2 PHC1 ABCB9 PPM1G LRFN2 UBE2L3 TNPO2 MBOAT7 CELF5 SH3GL1 KCNMA1 DNAJC7 CDC25B GIPC1 RBFOX1 SH3BGRL MAN2C1 DAGLB INO80D CFAP251 MAEA KLHL18 BCAT2 ZMAT1 FAM131A FAM81A ARHGAP27 SREK1 LRRC41 KIAA0753 PPP5C UBR4 DYNC1LI2 ERICH1 SULT4A1 ACAP3 ZZEF1 PLEC
Column: pnas.2410331121.sapp.pdf-8-MDN1

Genes (47): ZSWIM8 JADE2 TUBGCP2 TLE2 GFOD2 CDK11B CNTNAP5 ARHGAP35 GALNS LENG8 BLTP2 IRAK2 LY6H ZNF335 KCNQ3 IQCE MAPK8IP2 SPOCK3 ANKLE2 CERK FSIP2 GFAP HSP90AB1 STK40 CYP20A1 TBC1D14 SMS ILF3 SYN3 TUB DMD QRICH1 KDM2B SREBF1 C2 SYT4 USP36 EML1 CSNK1D RYR1 SPTLC1 ZC3H4 SS18L1 ZC3H7B ATG16L2 YWHAG GUCY1A2
Column: pnas.2410331121.sapp.pdf-9-FXYD7

Genes (47): SDK1 ZNF627 COQ8B ECHDC2 MICAL2 SV2A PSKH1 TMEM94 TNRC6C GRIA1 KATNIP ZDHHC11B ZFYVE21 CORO6 DRP2 SLC25A29 FLOT2 GOLGA4 SH3PXD2A PLCG1 EXOC7 AKAP8 VOPP1 COQ8A RILPL1 GOLGA2 CABIN1 TMEM63B RUSF1 SRRT AKNA MAP3K3 IVD PCGF3 COL15A1 USP4 IQSEC2 DDX46 SPACA6 USP7 MGAT4C PISD MCM3AP ZSWIM4 COL27A1 SZT2 CNNM1
Column: pnas.2410331121.sapp.pdf-10-SLC38A10

Genes (44): CLPTM1 TRAF2 VPS9D1 DAPK3 YWHAE NRBP2 FGD4 MYT1 CRHR1 EEF1D KDM1A GATD1 CASC3 ACAD9 MYL6 CCDC40 EIPR1 RUBCN CLTB KLHDC4 KANSL3 EPHX2 LRRC75A STK32C MACROD1 ZC3H3 ZC4H2 NCOA5 SPTB MIGA2 EPB41L2 SLC9D1 C4orf50 CAPN2 PYGB SEZ6 INTS3 HNRNPUL1 EEFSEC ASPSCR1 NSUN6 RANGAP1 ECE1 ZNF445
Column: pnas.2410331121.sapp.pdf-11-FBXO41

Genes (44): RAB6B MAP3K9 SET TRPS1 MEIS3 FAAH2 ACTB TAFA1 TRIM8 GRIN1 CLCN7 CUL9 PPIL2 OGDHL LASP1 KMT2D EFCAB6 KIAA1671 RRP36 ZNF398 TBC1D17 PARP6 MKRN1 MACROH2A2 CEP250 TTC21A NOM1 CLBA1 DPH6 KCNK9 CAPRIN2 COLEC12 EIF2B4 NOC2L XYLT1 TSGA10 ACOX3 MED25 PELP1 TPCN2 KLHL42 DNAJC5 GGA3 ODF2
Column: pnas.2410331121.sapp.pdf-12-MAU2

Genes (45): QRICH2 TXNDC12 NBPF9 TMEM266 RGS11 FLII FBXL16 ANKRD52 RYR3 DENND4B FANK1 CTNNBIP1 VPS28 CKB STX1B SCARB1 SLC75A1 SSH1 IGDCC4 CDK5RAP2 ZNF783 HS3ST4 AUP1 LRRC4C LIMK2 GLTP PDPR FRMPD3 ATP2C1 DHRSX CDC42BPB HCRTR1 SH2B1 LHPP AGPAT3 LRP8 NDUFS8 IFFO1 AJAP1 DHTKD1 WDR27 SCGB2B2 TMX4 MAFG CAMTA2
Column: pnas.2410331121.sapp.pdf-13-TDRP

Genes (46): SLC9A1 NOP56 XXYLT1 PRRC2C DGKD PPP2R2D CARM1 FAM50A PIK3R1 KDM6B PRPF40B ACTG1 DCDC2C RASA3 TMEM120B CAMK2B FLOT1 UBE2J2 GYS1 ARAP1 FBXO27 KNDC1 EIF3B SFI1 SLC27A4 TOP1MT SGTA PDIA5 ZNF362 TEKTIP1 ZHX3 PACSIN2 CEACAM19 FSTL5 EEIG2 CACNA1H SMG7 MYO10 VPS51 SLC7A5 NPHP4 PDCD7 NBPF1 UCHL1 MAOB UBE2I
Column: pnas.2410331121.sapp.pdf-14-POLD3

Genes (44): CHST8 UNKL GCN1 DLG2 ARHGEF1 CIT PTPN5 SLC13A3 SRRM3 STYXL1 FHOD3 ELL TAB1 SLC43A2 ZNF91 TBC1D9B CYTH1 CNTRL CPNE7 PIP4K2B RAI2 OSBPL5 ABHD12 ZNF516 KCNIP1 NAV2 ADGRL1 SPRED3 ENO2 ACSF3 SPTBN2 STRIP1 HK1 GPR173 ENDOV ABCG1 ST8SIA2 ZFTRAF1 MAP3K12 PIN1 ARID3A TRAPPC12 MOV10 NELFA
Column: pnas.2410331121.sapp.pdf-15-DAZAP1

Genes (46): MED24 ZNF318 ZNF846 TECPR2 PITX2 NINL MACROD2 ATN1 GTF3C5 PDE4A RAB3B RPS6KL1 CLPB ZNF251 DGCR8 INSYN2A LIPA SLC27A6 ULK1 SYT9 PDE9A LRSAM1 MAP2K2 LPCAT4 GABPB2 GNPTG DNAJC11 OTUB1 IK SLC27A5 PXN MAP3K14 SLC35E3 SSBP3 DRC11 ZNF780B ZCCHC14 SLC44A2 ARHGAP17 GRIPAP1 MAP3K10 FGD1 STK11 VWA3A JPH4 HECTD2
Column: pnas.2410331121.sapp.pdf-16-PER2

Genes (44): STARD3 PECR STX2 ARRB2 SIRT3 GNL1 NDUFS7 TKT DENND2B BAALC NECTIN2 PTPN18 JPT1 SMARCB1 KIAA0319L MGAT5B PHACTR3 SMPD3 PPIP5K1 GUK1 GOLGA7B GPAT4 PIK3C2B ANXA6 MARCHF2 L3MBTL2 FBXO16 FPGS ABL1 XPO1 SAFB2 TBC1D16 GNA12 WASHC1 SLC22A15 CHST12 COL5A1 NRXN2 ODAD4 PCED1A MICU2 SLC37A1 RTN2 ERC2
Column: pnas.2410331121.sapp.pdf-17-UNK

Genes (46): RBCK1 ADGRB1 PLXND1 AGFG2 GOLGB1 NXF1 CAMKK1 RAB40B GDI1 ENTR1 NR4A2 WNT5B TENT4A MTMR4 TCF3 CEP164 ZMYM3 NKTR KCNIP3 TTLL11 KCNC3 BACH2 ZNF827 PABPN1 TAFA2 KSR1 ARHGEF28 MVD STK36 PPIE SLC6A1 P3H4 ERCC2 TPPP HID1 FGF14 DNAH1 TOM1L2 SLC2A6 TMCC2 ZNF606 RABEPK CHID1 DMTN MFHAS1 TRIO
Column: pnas.2410331121.sapp.pdf-18-RANBP10

Genes (47): MINK1 SLC45A4 WDR5 PXYLP1 SRRM4 VARS1 HYOU1 BCAS4 PDCD6 MOK BAIAP3 NUMA1 ARVCF APOE RBFOX3 AXIN1 LMX1A ADAM19 NCS1 XKR4 SPG7 GOLGA3 FOXP1 TSPYL2 NOL4L NGEF DTX2 USP25 ZNF777 TNFRSF19 CPLX2 INTS11 PGAP2 ABR CNTFR UVSSA RFLNA ANTXR1 STMN3 SRRM1 PPCDC HMGN1 ST3GAL2 ARMH1 SYNJ2 MKS1 SPOCK2
Column: pnas.2410331121.sapp.pdf-19-C2CD2

Genes (45): SHISAL1 GRK5 ZNF471 FOXK1 TFDP1 PRKAR1B UROS SFSWAP NR2F1 NDOR1 ABCC1 LMNA PLPPR1 AP2A1 KAT2B EXT2 MAP7D2 PARD6G DIDO1 ARHGAP23 KIAA0930 MCRIP1 PDS5B OGFOD3 GRIN2B GIPR FCSK PRICKLE2 ATG4D TPD52L2 PTBP1 BLTP1 SLC7A6 FAM20B PTK7 C19orf12 GALNT8 CACNB2 NPAS2 RNF40 JAK2 NYAP1 SNRNP70 ATP1A1 MAP4K2
Column: pnas.2410331121.sapp.pdf-20-PDE1B

Genes (43): CHMP1A HDAC6 MXD4 NFIC SAMD4B CDYL UXS1 CPT1C GGA1 TPM4 CFAP46 PDPK1 CLASRP SYT13 ERGIC1 CAMK2G TMEM178A BACE1 COL16A1 RAB3D PATJ MAN1B1 TET1 DPYSL4 DOP1B EP400 ERGIC3 CDH23 VASH1 MZT2A ELN ASTN2 NCLN UST VSNL1 PIAS4 SMOC2 FAM193A KMT5B SF3B1 GRAMD1A SEMA6A ARHGEF25
Column: pnas.2410331121.sapp.pdf-21-ACOT7

Genes (44): SBF1 DEAF1 TMEM178B FKBP2 AK5 PKNOX1 NEXMIF CSDC2 FKRP DIP2A MTSS1 MCTP1 EHMT1 POMT1 RPL13 KLHL36 KCNJ6 HIP1R RFX1 PTDSS2 CACNA1G AHNAK2 D2HGDH RHBDL3 LAMTOR4 SH3GL2 PRKCSH LPIN1 CHD5 UTP6 AP3D1 FAM193B B3GAT3 AAR2 FNBP1 EMC10 POU2F2 SREBF2 SLC66A2 UPP2 SENP5 GRAMD1B ADCY9 PICK1
Column: pnas.2410331121.sapp.pdf-22-KIF3C

Genes (31): MID1 BCAR1 CBLB ASTN2 ANKRD36B GNB1L SGSM3 RASGEF1A EGFR EXOC6 PPFIBP1 ITGA11 NFATC2 ZMAT4 P3H2 DPP7 MAPT CAPN8 BMP6 HEXD C8orf34 SCAP TMEM35A GPC6 TNS3 GPR158 SMAD3 RUNX1 ERG GALNT17 ARSA
Column: pnas.2410331121.sapp.pdf-23-CSNK1E

Genes (26): NRSN1 GABRG3 CNTN4 IER3 REDIC1 ZFHX3 RPS6KA3 SH3KBP1 LAMA3 RAB3B CFAP47 ELMO1 PSG8 LXN RAB11A SORCS1 SLC30A3 PIEZO2 CEMIP CACNB2 SCN7A JARID2 TNFRSF10B NR3C1 R3HDM2 ALCAM
Column: pnas.2410331121.sapp.pdf-24-UBE2E2

Genes (29): HPGD DNMBP PAPPA GRM8 BACH2 POU6F2 SLC16A6 LTBP1 SH3RF1 DOCK11 PPP1R14C TM4SF1 SNAP25 KCNQ1 KLRD1 PDE5A GLIS1 MAP3K21 PWWP3B CAV3 A2M TMPRSS9 TENM1 EXOC6B DRC2 CDH13 SORCS3 FSTL4 LARGE1
Column: pnas.2410331121.sapp.pdf-26-TIMP3

Genes (25): RHBDL2 ANXA5 HS6ST2 HSD17B12 DGKK ARHGAP24 NAV3 GPAT3 ADAM32 CLCF1 RRAS2 AFF2 ATP1B3 ASIC2 C1orf21 UBE3A SYNJ2 HAPLN3 CD109 ANKUB1 SLC35F3 SLC3A1 UCHL3 ANO6 PIGC
Column: pnas.2410331121.sapp.pdf-27-DLG2

Genes (26): KCNH1 IL12RB2 WNT2B CYBA HMGCS1 HIPK4 SLF1 NPHP1 FGF14 DCLK1 FRMD5 PGLYRP1 CCDC60 INKA2 LRRTM1 PSG4 AFF1 NRIP3 EML6 SLC12A2 USP12 CLEC20A TMEM132D NHSL2 NPC1 SSUH2
Column: pnas.2410331121.sapp.pdf-29-MFSD12

Genes (26): MTFR1 SPON1 TOM1L1 CNNM1 PDE4A CDKL5 CRTAC1 PSG9 PTGDR MBNL2 SFRP4 PITX2 KDM7A ARHGAP29 BHLHE40 MPZL3 KLHL28 PTPN3 RGS9 MFGE8 HACD4 EREG PTPRM TSC22D1 SLC24A3 PC
Column: pnas.2410331121.sapp.pdf-30-ALK

Genes (29): CA10 CDYL CTNNA2 CCDC192 NFE2L3 PDZK1 MDGA1 CFTR SPMIP2 SORBS2 TEAD4 FOXO1 DUOX1 XXYLT1 PKIB BTBD9 DUSP14 LONRF1 TNS3 AP1S3 NDUFB9 ACVR1C GLRX DDX5 NFIL3 PACS1 MTCP1 SDK1 ERRFI1
Column: pnas.2410331121.sapp.pdf-31-C1QTNF7

Genes (27): BCL2L14 CPM DOT1L GLRA2 TMTC1 ANKRD29 FKBP14 GLS RAPH1 OSBPL8 ACSM6 ANGPT2 TAF7L BNIP3L SLC22A23 FZD6 MMP10 PTGDR GFPT2 PLCB1 CTTNBP2 PSMD8 CD55 GFM1 FBXO32 FGF1 SHOC1
Column: pnas.2410331121.sapp.pdf-32-AC016642_1

Genes (31): ANXA2 LGR4 TIAM1 RAB27B CRLF3 FILIP1L RMC1 ACOXL RPA3 CRLF1 GLIPR1 MRTFB PDE8B B4GALT6 TANC2 SOCS6 FAM81B TSHZ2 PHEX MGST2 RBBP8 LRIF1 PIK3CA NLRC4 CARTPT SIPA1L2 FANK1 PKP4 GLCE CDC37 CTSL
Column: pnas.2410331121.sapp.pdf-34-GABRA2

Genes (31): CHIC2 WARS1 ZNF814 STAC2 SNX9 ZNF337 TSLIG3A RPS6KA6 GPR176 RO60 BEX3 CCPG1 LHFPL2 PRKCA STRADB CGGBP1 TPM3 STAT1 APLF ANKRD28 BCL6 SPDYE2 RMND1 ITGBL1 FNDC3B MORC4 RGL1 CARS1 RSU1 SERTAD2 GPATCH2
Column: pnas.2410331121.sapp.pdf-35-GPSM2

Genes (32): SLC13A4 FNDC3A CTNNAL1 TMEM179 MRPS6 MAP1A SYNDIG1 AREG SERAC1 TMF1 USP53 REEP3 AP5Z1 GK RASGRF1 DNAI1 ABHD3 LAMC1 PTRH1 SEC31A CREB5 PDE10A ELMOD1 B3GNT5 BACH1 DPY19L1 ANKRD42 NRG3 NPTX2 MGAT5 PRB2 ZNF552
Column: pnas.2410331121.sapp.pdf-36-OMG

Genes (34): ATRNL1 EFCAB13 SPICE1 DHDDS SOCS5 RTN3 GPHN FKBP3 ASB14 NCOA7 PTK2 ULK4 PIK3C2G NR6A1 SLC9C1 HRH1 RALGPS2 CLDN14 MAML2 RUNX2 DYM ATOSA AMMECR1 NCK1 TP53TG5 SLC7A8 CDC42SE1 LMCD1 THSD4 NPAS3 DNHD1 RNF111 PEG10 SRP19
Column: pnas.2410331121.sapp.pdf-37-P2RY14

Genes (26): GIPC2 SQLE MID2 ZFAND3 ADAM9 SRPX2 SLC9A7 SLC25A37 DPYD EYS LRFN5 WDR41 PJA2 ATP2B1 COL4A2 BMERB1 FBXO34 GABRB3 MKLN1 ARL14EP DIRAS3 WLS PPARD GOLT1B COMMD2 ADAP2
Column: pnas.2410331121.sapp.pdf-38-AC092040_1

Genes (33): EIF1 UBE2D2 LMAN1 ADRA1B RGS6 IL6ST YARS1 DRP2 CTNNA3 C11orf65 PLS1 POMZP3 ESCO1 ATG9B ADAM12 GREM2 KBTBD2 RRP15 SYNJ1 ZPBP SYT1 PRP4K PKIG PACSIN2 SLC7A14 ZNF565 IFNGR2 TGFB1 SHC4 UBE2G1 TMOD1 GOLGA5 CTTNBP2NL
Column: pnas.2410331121.sapp.pdf-39-YAF2

Genes (38): AGBL5 TBC1D4 SLC5A4 RASGRP3 RSPH3 PHC2 SPATS2 DAG1 ZNF451 HARS1 CCDC82 ZNF273 ATP6V1B2 PSMG4 ARPC5 MLF1 UBE3D PTPRR MUS81 TRIB1 DYNLT3 NOS1 IRAK2 SEC24A DDX18 NARS1 MBD4 CEP76 CRIPT SMYD3 SHISA6 RFTN1 ARHGAP26 MMP16 SGMS2 PTGR1 TMEM41B RPL37A
Column: pnas.2410331121.sapp.pdf-40-SLC17A6

Genes (44): MLX ARHGAP5 GPR180 ENDOD1 ZCCHC7 SLC24A5 AGO2 ARCN1 AKAP12 SYNC CDH17 ANKRD13A PGM5 ANO4 CLINT1 RRAGD NHS SCN9A MPP7 RPGR TNIK ZNF714 BDNF WDR19 PLD1 RAD18 USO1 NIN DENND4A SCRG1 PPP4R4 ABHD10 PPIL4 ZBTB38 SLC9B2 UBE2R2 RBM48 CATSPERT ARF4 COP1 ARHGAP32 FGF2 UBASH3B SPATA1
Column: pnas.2410331121.sapp.pdf-41-AL391097_1

Genes (40): FSIP2 SLC30A6 CPB2 RAB10 SCAMP1 MYSM1 ZNF529 PRKAA2 ST6GALNAC3 CALD1 PTPRT ITGB5 ATG14 DOCK2 MAMDC2 COL4A1 MTCH1 AUH BHLHE40 SNAI3 ATP8B1 SLC7A6OS USP15 A2ML1 AMZ1 ZNF213 VPS13C DNAH10 KLC1 ATP6V1A TMX3 DCAF6 GPR137B ANO5 SNX25 ACVR1 CFAP161 MAPK10 UGDH NEXN
Column: pnas.2410331121.sapp.pdf-42-AC090791_1

Genes (40): PYGL GCNA STK38L PRAP1 TTC28 DLGAP1 ZNF566 IARS1 RHD RNF8 KHDC1 TET3 LSM7 LRRC40 RPL31 SH3GL3 MMP24OS PGRMC2 CTNNBL1 RARRES1 HHAT MROH1 GNG12 EIF4E LONRF2 KIAA1586 WDR44 DNA2 RPS6KA2 GNG7 ZNF487 RIOK3 AMOTL1 BAIAP2L2 GFPT1 ELOVL7 MKRN2OS PCMT1 LMO3 EIF4G3
Column: pnas.2410331121.sapp.pdf-43-AARS

Genes (43): HIVEP2 KIFAP3 ADAM10 PIGB SLC17A5 TMEM267 KIZ BAALC NUBP1 SLIT3 SPMIP6 BMP2K TRAM1 JKAMP TNR UFM1 TAX1BP1 DIAPH2 FRMD3 RAP1GDS1 SEC22B SVIL RINT1 SRP54 SEPTIN1 INHBA CALU DEUP1 PTDSS1 TRIT1 CCDC59 KIN ITGB1 PAWR EIF2B1 CC2D2A RNF13 ZCCHC17 POLN PRKCB CSPP1 LCLAT1 WDFY1
Column: pnas.2410331121.sapp.pdf-44-TAPBP

Genes (42): CORO1C TGDS HUS1 KIF9 RTTN SMAP2 RCL1 WRN TBCA SPDYE5 PTEN DDX24 GALK2 ARFGAP3 SESN3 IBTK ZNRF1 REEP5 OGFOD1 GOT1 TULP3 RARS1 DZANK1 SRGAP1 ATXN1 ARB2A GNL3 HACL1 OXNAD1 PSMD12 P4HA3 G2E3 PTPN1 ARG2 TAB2 IP6K1 COCH PGM3 UBE2E1 STK4 TDO2 EPB41L2
Column: pnas.2410331121.sapp.pdf-45-BAG4

Genes (42): NUP58 SUPT3H PPM1A KIF13B UPP2 RAB18 CAPZA2 MTSS1 EIF1B CALCOCO1 TCHP TUBE1 PABPC1 ANKMY2 EDA VPS41 PIP5K1B GRID1 KIF2A GLRX3 OLA1 VMP1 PRKD3 CCDC196 SEC13 ZNF235 SEL1L COMMD6 SPRED1 ATG12 PPHLN1 VEPH1 RAPGEF5 TRAF3IP2 ZNHIT6 HERC1 IQGAP1 STAMBP ZNF432 NEK10 EML5 DNAJC2
Column: pnas.2410331121.sapp.pdf-46-AL596218_1

Genes (44): UBE2K PCNX2 DRG1 SUCLA2 HMOX2 FHOD3 SMIM14 LIN54 VPS29 WIPF2 ITGB1BP1 OGT IFRD1 ZMYND8 XPOT NRG1 SNED1 CNOT4 ZSWIM6 RAP1A MIPEP NRCAM LIFR PEX3 RAB1A ABI1 AFG2A ZNF431 GOLGA7B SMOC2 PON2 EPN2 RNLS COX11 RAB22A POC1B WDR25 LYPLAL1 RNF213 PHACTR1 CHORDC1 PDHX PHTF2 PTPN12
Column: pnas.2410331121.sapp.pdf-47-UPP1

Genes (44): SAMTOR GRIK1 TUBA1B GUCY1A2 EIF1AX ARPC3 CCNC MAPK6 SMAP1 CLIC4 USPL1 CCDC138 EDIL3 MBP UTP23 SPATA7 TEX10 CNRIP1 EEA1 STC1 SAMD8 ERICH1 SNX1 RPAIN ITGB3BP MIA3 SCAI SMG7 ADGRB3 CPEB1 PDE1C SOS1 ACTR3 FLVCR1 ZC3H14 COG7 MSMO1 TENT5A SERPINB9 RPL10 TMEM184C ARHGEF3 MAX PPME1
Column: pnas.2410331121.sapp.pdf-48-COL21A1

Genes (45): SLC30A7 CSGALNACT2 AZIN1 VKORC1L1 MFSD8 DNAH9 DAP3 UBA3 SLC4A7 CPEB2 PEAK1 OSBPL6 VCL UBR3 PICALM SNX27 KCNQ5 NT5C3A KPNA1 ZFC3H1 HLTF RNF168 EPRS1 NREP WNK3 PDE10A HS2ST1 PLPP1 MFN1 RARS2 WDR26 RGS7 FAM171B CPE HOOK2 ZNF654 ZDHHC14 RPGRIP1L SYT16 LYST ATG7 RNF24 TRIP12 VAT1L ZNF365
Column: pnas.2410331121.sapp.pdf-49-SLC35G2

Genes (43): CHMP3 SS18 EFHC1 TXNL1 SEC61A2 TBC1D12 MTERF1 ENO4 LRRFIP1 MYH15 BTAF1 PDCD6IP ORC4 PAQR3 ESF1 TRAK2 MIER1 GNB1 ATL1 LPIN2 RALA PSMD14 PPP2R3A ELP2 MARCHF7 GRIP1 SNX29 CLIP4 SNX4 GAB2 PLCL2 SHOC2 ARNT2 BZW2 UBXN4 SMURF1 NSMCE2 GNAI3 APLP2 B4GALT5 SSBP2 SLC2A13 CAST
Column: pnas.2410331121.sapp.pdf-50-MYO5A

Genes (45): CADM2 SLC38A9 AEBP2 RAB3GAP2 JMY PDE4B USP14 WASF1 ANKRD13C KCNC2 NUP98 ANKRD17 KIF3A KDM5B UBR2 FBXL5 NTRK2 UBR5 RHOBTB3 MED23 NAP1L1 KLF12 LARP4B PRKAR2B LRRC4C FLNB ADGRL3 LRP2BP BLTP3B CIBAR1 BTRC ANKRD55 RUNDC3B PTGES3 NSF MAGI3 PSMA3 HNRNPDL TTC39C XIAP RBPJ TATDN1 WASL CAMSAP2 ARID1B
Column: pnas.2410331121.sapp.pdf-51-CAMK2D

Genes (45): ST7 GCC2 CHM GNAL SAMD4A NEK1 CERS6 FAM135A SLC41A2 TAF1D PSMD1 CLTC GALNT17 SLC38A6 ZHX2 SGMS1 PGAP1 USP32 CERS5 TASP1 PRKCI ASXL2 RSBN1L RASA1 SRRM4 LSAMP EPB41 DDX50 KCNH8 DTNBP1 MBTD1 SLC38A1 SPOCK3 KIF21A ZMYM2 STAT3 LRRK2 ZYG11B ITCH CNOT6L UBQLN1 ADK CEP70 AP3S1 HS3ST4
Column: pnas.2410331121.sapp.pdf-52-AC245297_3

Genes (43): LIMCH1 COBL ABI2 SMC6 STRN3 ANKH STXBP1 ELAPOR1 RNF149 ASCC3 PREPL TENT4B ADAM22 INPP5F NAV2 MAGED1 TTC1 CDC27 PIK3C3 SMC5 TTC19 GLRA3 GRIA4 PSME4 ENAH DAAM1 KLHL24 ANKRD12 DCAF10 DENND1A GREB1L ACSL4 IGF1R ETNK1 CCSER2 TRIM33 NDUFAF2 CHD1 PLCH1 SPIRE1 FXR1 ARFGEF1 UBE2D3
Column: pnas.2410331121.sapp.pdf-53-TACC2

Genes (46): AKAP6 TENM3 HMBOX1 USP33 DPYSL2 CAPN7 DOCK4 MDGA2 ESYT2 PIBF1 KCNQ3 ARIH1 CAMKMT PCMTD1 MAML3 ARHGAP44 MAP3K5 MAP1B KALRN TRAPPC9 PHC3 EVI5 PKIA STXBP6 IGSF1 ADAM17 THRB ADCY8 VEZT KATNBL1 TAOK1 PARG AGTPBP1 CDK8 DNAJC6 GMDS WDPCP UMAD1 HECTD2 FOCAD TENT2 RPS6KC1 ATP6V0A1 RANBP17 MAP4K3 PLEKHA5
Column: pnas.2410331121.sapp.pdf-54-MAPK1

Genes (46): TENM2 GNAS SRPK2 KMT2E TRPC6 RBFOX1 GALNT11 XPR1 DCC LRRC7 GFRA1 VPS13B ANK2 CNTNAP5 RAB6A ERBB4 GRID2 EBF3 OSBPL9 CADPS2 ABHD18 ZNF385D GPATCH8 RAPGEF2 KCNJ6 MBNL1 PLCXD3 SNTG1 PAFAH1B1 PDE4DIP PPP3CA EN1 EFNA5 RALGAPA1 MBD5 RBFOX2 ITPR1 CADM1 CPEB4 TMCC3 ATXN2 BNC2 NFAT5 NRXN3 ROBO2 CSMD1
Column: pnas.2410331121.sapp.pdf-55-KANSL1

Genes (41): NTSR1 TGFBR2 IQCJ-SCHIP1 CSMD2 DKK1 PDE4D KCTD8 KCNIP4 FRMD4B FSTL5 SLC18A2 PSD3 KLHL1 SV2C ADARB2 PBX3 LDLRAD4 FOXP2 CDH4 PRR16 OSBPL10 TH ST6GALNAC5 ERC2 GPR63 MCC CHRNB3 SLC8A1 VWC2L TOX3 CDH8 MITF SNCA NTN1 NTNG1 MYRIP SEL1L3 VPS50 SLC6A3 IQGAP2 CALB1
Column: pnas.2410331121.sapp.pdf-56-AL589740_1

Genes (41): ASB4 CNTLN ELAVL2 DRD2 KCNAB1 CHRNA6 CDK14 NALF1 SGCD FRMPD1 PCDH10 LRRTM4 RNF144B ITGA10 AJAP1 UNC13C IL1RAPL2 FUT9 SHH WNT5A NKAIN3 CADPS PTPRZ1 PITX3 SEMA6D PLEKHH2 ADAMTS19 SLC18A1 CCDC85A CHRFAM7A GRIN3A TXK NCAPG FRMD4A TMEFF2 KLHL13 GPR149 PBX1 CHSY3 TEC SLITRK5
Column: pnas.2410331121.sapp.pdf-57-CCSER1

Genes (35): PCDH15 MGAT4C SEMA5A KCND3 OLFM3 CPAP NEGR1 VAV3 CDH20 PLCB4 ZNF423 CACNB4 BMP7 TMTC2 NKAIN2 OSBPL3 ADCY2 POU3F2 CACNA2D3 RASSF2 EPHA5 CSRP2 PPFIA2 OTOF CDH11 OPRK1 OTOGL GARNL3 CDH13 KCNH7 ATP10D NECAB1 DDC LHFPL6 ANTXR2
Column: pnas.2410331121.sapp.pdf-58-GPR26

Genes (38): LRTM1 SLC35F4 PLXNA4 PDE1A RCAN2 ALDH1A1 FBXL7 GSTK1 CNTN1 PCSK2 TOP6BL EML4 DCC RBMS1 TOX2 ST8SIA6 RET PDE1B RAPGEF5 FNBP1L PPFIBP2 MTCL1 LCORL KIAA0319 MIPOL1 HS3ST5 CRISPLD1 TLE3 GALNT10 HS6ST3 CHD5 CNTNAP3B MTUS2 PLOD2 DAPK1 RBMS3 TRIM36 CACNG3
Column: pnas.2410331121.sapp.pdf-59-SLC39A11

Genes (39): CHRNA7 NXPH1 ADAMTS12 PLA2R1 PLS3 PLXNC1 TSHZ2 RIMBP2 PDGFC PDZRN3 VWA5B1 PDE3A DLG1 C2orf80 VWA3B PID1 KIF26B CATSPERG HSD17B11 TAC1 UTRN ABO LDLRAD3 SSTR2 SWAP70 CCBE1 DLG5 ATP2A3 COL12A1 CORO2A NUP93 PODN GBF1 FAT4 RSPO2 KCNB2 FGF1 PRKG1 CACNA1B
Column: pnas.2410331121.sapp.pdf-60-ROBO1

Genes (37): RALGAPA2 LUZP2 WDR17 PARPBP PIP5K1B KIRREL3 ANK3 SHISAL1 ITGA9 DEUP1 ARPP21 ANKS1B IL7 LMX1B SPEG ZSWIM6 HNRNPDL TMEM150C DPF3 SPCS3 SYTL2 CNGB1 GRIA3 MSRA GOLGA8N JAKMIP1 FDPS ANKRD35 DDX5 RIMS1 KIF13A CHRM5 ARHGEF28 ZNF83 KCNT2 CACNA1A PHKB
Column: pnas.2410331121.sapp.pdf-61-WIPF3

Genes (42): GPRC5A KHDRBS2 CHL1 TRPM7 MMP16 NYAP2 SLC20A2 PRMT8 SCPEP1 IL1RAPL1 L3MBTL4 CPLX2 SH3D19 TENM4 RELN TRPC5 KANK4 GAD2 ERC1 DTWD2 AFF3 OSBPL1A CLTCL1 DNAH14 SBF2 RTN1 TMEM132C EBF2 CLMP DENND2A SH3PXD2B MACROD2 PKN2 SCD5 STARD9 STXBP5 FSTL1 SFT2D2 PRSS48 FRMPD4 FAM135B SCN9A
Column: pnas.2410331121.sapp.pdf-62-AASS

Genes (39): RAP1B TBC1D2 DNAH5 GABRA4 CNTNAP3 PGM2L1 PEG10 SYT17 CCDC7 ZNF385B PDE4B PRSS51 TMEM64 FRY EDA MICAL1 KCNQ3 HPS3 PAMR1 MCU GRB10 GRIN2A FAM124A EHBP1 BRINP3 SEMA3A MN1 B4GALT6 HSD17B7 MAN1C1 ZC2HC1A PUS7 RGS11 FLRT2 KLHL29 IKBKB TLK1 AVEN CEP83
Column: pnas.2410331121.sapp.pdf-63-BPTF

Genes (43): CACNA1D TOX C4orf50 CP EMB CCDC175 PTGDR EPB41L5 GPC6 LSS UXS1 HECW1 LRRC1 DIAPH2 SGCE MGMT NIPSNAP3A ANK1 MFN1 TMEM178B GDAP1 POU6F1 CWC27 TRHDE TBL1X MAP3K5 MVD SYT14 SPATA6 ULK3 ZNF761 TRPM4 PDS5B LUC7L3 MVB12B STARD13 HTR2A HECW2 SMIM20 CFAP299 DDAH1 ANKRD6 GRM5
Column: pnas.2410331121.sapp.pdf-64-AL583808_1

Genes (42): GPR161 SRGAP1 HNRNPH1 TUBA1A LRRC3B TRMT9B PTPRU DOK6 PARVA HIVEP1 FMNL3 ABAT RNF180 EZH2 NBEAL1 ZNF138 PTK7 PLSCR1 DBNDD1 BCL2L14 TBC1D19 SUSD5 RTN2 ANKRD12 KIF16B LNX2 CEP126 SERPINE2 FAT3 ASAP2 ABCA5 RASA3 USP6NL CASP2 RIPOR2 WNK2 RNF182 PTPN13 CRACDL SGIP1 LRRN3 SPTAN1
Column: pnas.2410331121.sapp.pdf-65-TMPRSS11D

Genes (39): GABRB1 PHACTR3 RCBTB1 TRIOBP CHN1 GALNTL6 CORIN GAB1 EPHX2 NLN SCML4 ZYX KLHL34 SHQ1 WSB1 ACOT11 ADAMTS6 TRPS1 ANKDD1A PIR ARMH4 SYT1 TMEM132A SMPD3 CALN1 TWIST1 CNTN6 KIF5A ABCC8 GRAMD1C PLCH1 DOCK2 HMGCS1 FOXP1 NRG4 PRICKLE1 TPST1 RAB27B DHDDS
Column: pnas.2410331121.sapp.pdf-66-ABCA9-AS1

Genes (39): XKR4 CEP78 ITGA7 FAR2 SCN3B GLIPR1L1 MOB3A FANCC NOL4L HMGN2 COL22A1 RETREG1 SPAG16 DPH6 EVL INSYN2B LRCH2 RADIL SLC24A4 GPD1L STX8 RGS6 TNFRSF21 CES4A GALNT12 CAPS2 JAKMIP2 MICU1 B3GAT2 HMGN3 LYRM2 SCLT1 CHMP2B ABCB8 CEMIP2 SLC6A15 STON2 ABCA6 ADAMTS17
Column: pnas.2410331121.sapp.pdf-67-PWRN1

Genes (42): KIAA1958 NBN SUGT1 COL11A1 AP4M1 RFC3 CASD1 RDH11 TMEM14A EXOC4 PACRG VEGFD USP31 PCDH17 MAP4 RASSF5 FBXL17 CPLANE1 CHFR MBP CEP112 LPA ABCA9 CGNL1 IDH1 VEZT XYLT1 ARHGAP28 GIPC1 BMAL2 CCDC125 LIN28B TMEM266 BAIAP2L2 STX1A ZC3H8 ARHGAP6 RNPC3 ATP8B1 CPNE7 SLC35F1 FLRT3
Column: pnas.2410331121.sapp.pdf-68-KIAA1324L

Genes (37): NUDT9 TUB ZC3H12B RGS3 STMN2 INTU TEP1 FBXL2 KLC1 ABCA7 LDB2 PRKAA1 KCNN3 SOX11 ORMDL1 GRIK3 MPPE1 ABCA10 HSPBAP1 ELFN1 TMEM175 PRUNE2 IMMP2L LZTR1 GALNT13 GLMN MYO6 ZC3H12C GOLGA8A CAMK1D IFIT3 RGS12 AMMECR1 PBX4 SLC24A5 IDI1 ZNF33B
Column: pnas.2410331121.sapp.pdf-69-GPRC5D-AS1

Genes (41): PUS7L ANKRD29 GBE1 CDC25B SQLE CARMIL3 ITPK1 CAND2 UNC13B GNAQ RAVER2 PALM2AKAP2 SLC35E3 CUX1 WDR35 CNOT9 CAMK2G UBE4B DEPTOR NHLRC3 GPLD1 NINL SLAIN2 CCDC88A SLAIN1 TRMT61B DMTF1 KCTD6 ECE1 NIPA1 COL6A1 CABIN1 FLT3 RAP1GAP2 CDH12 DYNC1I2 ACSS2 KCNAB2 ANKRD27 PRMT2 STK38L
Column: pnas.2410331121.sapp.pdf-70-STK38

Genes (42): MPPED1 SV2B PIK3C2A C1GALT1 HLTF MSMO1 HIF1A MED21 TMC5 TSHZ3 NIPSNAP1 ANKS6 ACAT2 SSBP3 BTN2A1 ZNF765 NEK1 RBM6 SLC25A21 SYT7 AHCYL2 WDR11 FMO5 APP WRN GCH1 MATCAP1 KLF7 PRDM2 HIBCH PACS2 BICD1 PCLO DRC4 RSPO4 DNAH6 SCUBE1 USP13 CD164 UFSP2 LRGUK GPRIN3
Column: pnas.2410331121.sapp.pdf-71-COL4A3

Genes (37): CACNA2D1 LRP1B NRSN1 TRPC7 BCO2 GEM CPPED1 UBE3A UNC5D RERG SLC2A13 MEF2C PAM GABRE FNDC3A VEGFB CADM1 SHTN1 PDYN SCRN1 ITPRID2 EYA1 PCDH9 RBPMS LMO4 BASP1 REDIC1 HGF SSBP2 PNISR CDIN1 LIPH DGKB THRB CDK6 MAP7 CDH18
Column: pnas.2410331121.sapp.pdf-72-AL049840_1

Genes (36): NETO1 CD55 FILIP1L TENM3 STAT4 FGF2 SCN5A ABCB1 RASGRF2 KCNG1 GLB1L3 FAM163A ALDH1A2 PEX5L PSG4 FAM153A EYS PWWP3B AQP9 DOK5 GRIK2 GABRQ TLE4 TINAG PECAM1 SHC4 B3GLCT PPP1R1C IL7R DCBLD2 LMO4 BACH1 PTPRO SLC24A2 PARM1 RUNX2
Column: pnas.2410331121.sapp.pdf-73-ZFPM2

Genes (27): DACH1 PHACTR1 PSG8 KIAA1217 TAF7L SAMD3 MAK INPP4B HDAC9 CRH SMARCA2 BTG1 ITGAX NMNAT3 GRIK1 CA8 SAMD5 LONRF3 TPH2 PCED1B TPD52L1 ST3GAL6 DOCK2 MGST2 PSG9 CPA4 SLIT2
Column: pnas.2410331121.sapp.pdf-74-RGS6

Genes (27): GULP1 TNR RNF217 ARHGAP36 PPM1E PTGR1 LYPD1 CPNE4 RAB11A DOCK8 ERAP1 SPDYE3 CARMIL1 PSG2 CREM PLCL1 FANCL SLC17A8 HTR2C NOVA1 LUZP1 PPP2R5A SLC9A9 GAS2L3 CACHD1 TWIST1 CDKN2B
Column: pnas.2410331121.sapp.pdf-75-RASSF8

Genes (32): MARCHF3 PSG5 LRRC4C GPAT3 BCL11B SYNE1 MAST4 B3GALT2 SNRK IGFBP2 XBP1 ZNF804A PDLIM5 AFF1 CADM2 FOCAD ARHGAP18 EPB41L4A DPYD STXBP5L MARCHF1 PRSS51 TMEM200A INHBA ENO4 TPRG1 CREB5 NCAPG2 THSD7A STRADB GK PDE7B
Column: pnas.2410331121.sapp.pdf-76-PGAP1

Genes (32): MLIP SLC1A1 TMEM233 HOMER1 PSG11 CARD14 CNTN3 CPD RIPOR2 ITGB3BP CCND2 PHKA1 GPSM2 DNM3 ADAM10 DGKI CREB3L2 P2RY14 CALCOCO1 SLC26A11 SEC24D PZP RBKS DNHD1 HERC4 CDH10 PRKD3 PCSK6 TRERF1 REEP3 BBX KIZ
Column: pnas.2410331121.sapp.pdf-77-PCDH15

Genes (32): PC EIF2AK3 BRINP1 LAPTM4B LRRC8B ASCC3 HHAT NUP210L ERO1B CPE DMGDH STC1 TTC39B PHLPP1 CDH12 HAP1 BMPER NALF1 LAMC2 ACO1 DLK1 TCHP BAZ2B PHF3 P4HA3 PLS1 ITGB5 RPS6KA3 RASAL2 POLR1C IARS1 PSG6
Column: pnas.2410331121.sapp.pdf-78-PAWR

Genes (35): TRMT11 ST8SIA5 CCDC28A TMEM163 RICTOR WLS LIN7A ADRA1A PALS1 SLC6A17 PTRH2 ALG13 SLC7A14 RADX CCNH ZNF536 RIGI EGFR FAM227B TMEM38B ELL2 ANKUB1 TRAK2 RUBCNL PKD2L2 CTNNAL1 SHC3 MTFR1 SRSF7 HCN1 TMEM65 RBMS1 BTBD9 ANO4 RYK
Column: pnas.2410331121.sapp.pdf-79-CADM2-AS1

Genes (34): WIPI1 GALK2 CHGB KHDRBS3 SFXN5 LINGO2 RAB22A DNER GABRG1 FBXO34 UBR3 GABRA3 RASGRP1 PARG CALB2 MORF4L2 MSRA MXI1 CMSS1 UBE2D1 GP6 ATP1B3 KLHL4 COG5 CHM PDXDC1 QDPR CAST SYNDIG1 MAGED1 KLHL28 TTC19 RNF111 OXR1
Column: pnas.2410331121.sapp.pdf-80-MCU

Genes (35): PRKG1 PREPL FRMPD2 PARD3 ZFAT ABHD3 SIK2 TBC1D15 NFAT5 TPK1 EPB41L3 MAP2 IGF2BP2 ADAM22 CSRNP3 SCAMP1 KIF2A PJA2 LAMA2 SERPINE1 KIAA0586 PGP ANKRD42 MICU1 SGK3 KCNK1 RPL37A VPS8 SUPT3H PLB1 B3GALNT2 TPD52 L3MBTL4 HMGXB3 TAGLN3
Column: pnas.2410331121.sapp.pdf-81-NME9

Genes (31): RALGAPA1 PRMT3 KLHL5 MTCP1 RNPC3 ROR1 CALU CTTNBP2NL PDE5A CGGBP1 ZDBF2 BTRC B3GNT5 MSRB3 JMJD1C GALNT18 HNRNPC SCPEP1 ARID5B ETFRF1 VPS13C CAPN7 PTGDR SELENOF RASA1 CCDC91 MAML3 FBXO3 FHL1 ATP6V1B2 SLC24A5
Column: pnas.2410331121.sapp.pdf-82-ANKRD34C-

Genes (38): TBC1D5 ANO5 TFB1M EPS8 PLGLB1 DTWD1 PRKAG2 TDP1 SPATA1 CYSTM1 PPA2 FKBP14 SLC25A27 TRIM73 SLC5A4 USP3 DNAJC12 SLC4A10 NOL4 GCNA FNDC3B DNAJC3 HSPA9 TARS3 NYAP2 MAP2K4 HSP90B1 EXTL3 ZCCHC7 PABIR3 ATG13 SYT14 OGT AKAP19 LONP2 ABHD5 FRMD5 FAM13A
Column: pnas.2410331121.sapp.pdf-83-LYPLAL1

Genes (36): SERPINB9 ADRA1B SPAG6 NCOA7 PELI2 ABI3BP STXBP3 IGF2BP3 NLK CPEB4 AP1S2 PTPRB CFAP36 RAD23B PAPPA2 SPATA6 EFCAB7 IQCB1 COL6A6 ETNK1 GPR155 ELP2 GOLPH3L ZNF804B UBL3 HSPA4L EFCAB13 PSIP1 RELN ZNF81 ECHDC1 ERN1 AGBL3 CRADD SHTN1 FMN2
Column: pnas.2410331121.sapp.pdf-84-ESR2

Genes (40): BCAT1 RHD RND3 ECM1 KLHL24 CAMK2D UBR1 SEC23B AFF4 MTCH1 SPEF2 NUDT13 DENND5B LPP TASOR2 COQ10B SEC63 ATF2 TOMM20 C11orf65 TTBK2 CDK12 SLC35D4 TOP1 MKLN1 CCDC60 LRRC9 NPAT MXD1 CCT3 PITPNC1 GAS2 MPDZ SPATA6L DOCK10 SCYL2 TTC1 SFRP4 PHC3 MKRN2OS
Column: pnas.2410331121.sapp.pdf-85-RUNX1

Genes (37): NEDD4 MNS1 KLHL32 FBXO33 NSRP1 EIF4G3 BZW2 AHI1 FOXO3 NECTIN3 FBXO32 ADAM28 IFNGR2 CDC42SE1 PCCA PTGDR BCO2 CCDC148 FAF1 PTPRD SMYD3 NUP98 SLC9A7 NWD2 STAT5B TSC22D2 RAB3GAP1 LMAN1 XRRA1 PPP4R4 TOM1L1 ATAD2 GOLPH3 DRC2 TMPRSS11D NKAIN2 NUDT5
Column: pnas.2410331121.sapp.pdf-86-YARS2

Genes (40): ZFAND6 TMEM108 POLE2 CNOT1 CPSF6 TNIK RNF169 RCL1 NMT2 TFDP2 RAB3B KDM7A FSD2 EXOSC1 SEC22A PIK3C3 MTREX RNF128 GALNT7 BEX1 NFE2L3 ANO10 YTHDF3 TYW1B WARS1 LXN SNCA RCOR1 ZNF248 XPOT PIGC SLC9C1 KCTD20 INTU MAX PEAK1 PDHX NELL2 TRPC1 ADAMTS6
Column: pnas.2410331121.sapp.pdf-87-POMZP3

Genes (42): OMG VMP1 MDGA2 CAAP1 ABHD6 LIN52 SUPT20H ZNF451 ACSM6 TRAM1 CRLF3 TXNL1 SLC3A1 CNTNAP3 INSYN2B MPHOSPH9 FER HHIP RPS6KA6 ACYP2 ITM2B ATOSA SKIC8 SLIT3 CD47 TNKS KCNIP1 VEPH1 STK17A RPS27L ANAPC16 AKAP13 ADAM23 ATP11B CSGALNACT2 ZNF207 BORCS5 SLC44A5 PSMD14 CDC37L1 NCKAP5 PTGDR
Column: pnas.2410331121.sapp.pdf-88-RARRES1

Genes (42): RAMP1 BCL2L13 POLK ATG9B PIAS2 SLC12A8 CLIP4 BEX3 ST18 PLCL2 PPP1CB PSME4 NUB1 ORC5 CLSTN2 ITGB1 PAPOLA ATP6V1A TANK PSMC6 PNPLA8 LYRM2 VSNL1 GPR158 CAPN8 BNIP3L ESRRG DNAJC10 PALLD TBC1D23 CDC73 COPS2 PIGN PGM3 RYBP AFG2A CUBN CMC1 CRIPT RCOR3 EFL1 TUSC3
Column: pnas.2410331121.sapp.pdf-89-R3HDM1

Genes (40): NOP58 HDAC8 MGST3 MBD5 SMCHD1 UBE2B TATDN1 RAB18 RIC1 TAX1BP1 TMEM260 MAP2K5 PTBP3 ARPP21 UCHL3 STK32B PRAP1 LRBA ATR AP3B1 BEX2 DYM SARAF KCND2 COPA DNAJC1 DOCK9 TBL1X ANKRD28 GNAI1 SH3D19 RELCH PCSK5 HS2ST1 PCBP3 HACL1 STX12 RPA3 MARCHF11 CCNC
Column: pnas.2410331121.sapp.pdf-90-PCMTD1

Genes (45): SEC31A HELZ DPP6 SMURF1 RARS2 ADCY8 RNF13 CDK19 URI1 NDUFAF2 KCNC2 NCK1 SNX9 PCDH7 SH3GLB1 LMO7 EIF4E RSRC1 RECK SNX27 NPC1 MBNL2 MAGI2 POLA1 SPATS2 CNOT6L EDEM3 DNMBP KHDRBS2 ZNF331 ZNF565 UBAC2 GFPT1 AZIN1 C9orf72 ARK2N ALDH1L2 DCP1B CHORDC1 ADK SLC9B2 WDR26 RIT2 PIAS1 ZNF782
Column: pnas.2410331121.sapp.pdf-91-PTPRR

Genes (42): SGK1 TAF1D MIPOL1 CEP70 ITGBL1 ORC4 HTR1E PACS1 PPP1R9A GTF2F2 USP34 RHBDD1 DENND4C ZNF529 RHBDL2 RDX RSRP1 GALNT11 DDX5 CFDP1 PPIL4 UNC80 SUSD4 NALCN NBAS JMY ATP6V0E1 CDC27 NME7 NCOA3 BEND7 TMEM165 UNC5C PCGF5 ATP8B4 RANBP2 MYO3B LMNTD1 ELOVL6 GPHN PDZRN4 PKP4
Column: pnas.2410331121.sapp.pdf-92-GPR75-ASB3

Genes (43): USO1 CRACD UBXN4 DLG1 ATP8B1 ARFGEF3 GIGYF2 CDK13 ZCCHC17 IER3 YARS1 KANTR HACE1 RO60 GLIPR1L1 SASH1 METTL15 RBMX KDM6A FNBP4 AVL9 SMAP2 XRN1 MAP3K13 CLCN3 UTRN LRRFIP2 SPIRE1 ADGRL2 FOXJ3 PID1 TMEM196 S100PBP ARHGAP12 PTPN4 DZIP3 CLVS2 SCG2 GPC5 RTTN UBQLN1 NETO2 CAPS2
Column: pnas.2410331121.sapp.pdf-93-NUP58

Genes (47): PIBF1 MTX2 N4BP2L2 UVRAG ZBTB38 SEMA3E PCNX4 PCSK1 NCKAP1 POU2F1 RIMS2 UBR2 TIMP3 RPRD1A PHYHIPL PIGB CNOT2 CSNK1A1 INPP5F RNF19A CNOT4 VAT1L IQGAP1 COP1 KTN1 SNRPN LRRFIP1 LUZP2 HS6ST2 NSF DOCK7 ATRNL1 CFAP61 MON2 HMBOX1 GPATCH2 PPHLN1 ARIH1 ADAM17 RFX3 DAP3 OSBPL9 KCMF1 PLA2G4A PRKACB PPFIBP1 ZFYVE16
Column: pnas.2410331121.sapp.pdf-94-KPNA1

Paper: PMC11588066 (part 1 of 2)
